Paper: PMC10854152
Gene lists read by software from the paper's tables and supplementary files (Rummagene). Names were converted to human gene symbols, whatever the organism studied; row order is not kept.

Column: 11658_2024_540_MOESM2_ESM.xls-down_cancer_vs_Normal-GeneSymbol
Genes (144): AASS, ABR, ACTB, ADAM22, ADAMTS6, AFF4, AHCTF1, AHNAK, AKAP8L, AKT3, ANKFY1, ANXA1, APLF, APPL1, ARHGEF2, ARPC2, ATP13A1, BAZ1B, BMS1, BNC2, BRD10, C1R, CACHD1, CAPNS1, CCDC102A, CD44, CDCA5, CGNL1, CHD9, CKAP5, COL17A1, CSRP1, DDX17, DGCR2, DHX33, DNMBP, DOCK1, EEF2, EIF4A3, EIF4B, EPB41L2, EPN2, EVI5, EYA1, EZR, FBLN1, FGFBP1, FGFR2, FOSL1, GJA1, GREB1L, GRK3, HMGCS1, IGF2BP3, JUN, KANK1, KATNAL1, KIF13A, KRT16, KRT5, KRT6A, KRT6B, KRT7, KRT81, L3MBTL4, LDLR, LMO7, LRP5, LRRFIP2, LYPLAL1, MAPKAPK2, MAST1, MAT2A, MCTP2, METRNL, MORC3, MPPED2, MTCL1, NCKAP1, NDUFS1, NFIB, NFIX, NTRK2, NUCLEOLIN, NXN, OGFOD3, OPHN1, OVOL2, PABPC1, PDE5A, PIK3C2A, PITPNA, PPIL6, PPL, PRDM5, PRKDC, PRKG2, PTGES2, PTPN4, RABGGTB, RBBP8, RNF111, RNF213, RPL10A, RPL17, RPL31, RPL37A, RPL5, RPS11, RXRA, SAMD8, SEC24A, SERPINB5, SLC10A1, SLC1A4, SLC25A25, SLC7A6, SLIT2, SNTB2, SOX5, SOX6, SPATA6, SULT2B1, SULT4A1, TENT5B, THBS1, THSD4, TLK1, TMEM40, TMOD3, TMTC1, TNFRSF11A, TNPO1, TOX2, TPT1, TRIM24, UBA52, UNC13C, VPS37A, WNK1, YAP1, ZBTB7A, ZEB1, ZNF775

Column: 11658_2024_540_MOESM2_ESM.xls-up_cancer_vs_Normal-GeneSymbol
Genes (137): AAGAB, AARS1, ABCA3, ACTR2, AGTPBP1, AKR1A1, AKR1E2, ANKRD36C, ASPH, ASXL1, ATAD2, ATF6, ATG7, AURKA, BIRC2, BRCA1, BRIP1, BUB1, CCDC91, CCNB1, CDC25C, CDK14, CEP128, CEP192, CEP72, CHD7, CLSPN, CNOT6, CNPY3, COX5A, DENND1B, DHTKD1, DLEU7, DMC1, DNAJB6, DTNB, EFR3A, EML2, ERI3, EZH2, FADS2, FAF1, FANCB, FNDC3B, GMDS, GMPS, GPHRA, H1-2, H1-3, H3C4, H4C5, H4C9, HAT1, HNRNPC, HYCC1, ICE2, IFI30, KIF15, KIF2C, KLHL2, KNTC1, LMNB1, LYN, MCM7, MCM8, MCU, MCUB, MEMO1, MESD, MGA, MINDY3, MND1, MRPL3, NETO2, NPAT, NUP54, NUSAP1, OTULIN, PAPOLA, PDK1, PHC3, PLCG2, PLOD2, PMS1, POLE2, PPP1R13B, PPP4R1, PPP6R2, PSMA7, PTBP3, PTGES3, PTPN12, RAB3IP, RABGAP1L, RBL1, RCL1, RFC4, RFWD3, RICTOR, RNF13, RPRD1B, RSRC1, SAE1, SAMD3, SANBR, SCLT1, SEC11A, SEC22A, SETD2, SFMBT2, SIPA1L1, SLC33A1, SLC35F5, SLC8A1, SMN1, SNX5, SNX6, SRBD1, STAU2, STIL, STX6, TBCD, TFRC, TNPO3, TUBGCP3, TUT7, UBA2, UBE3A, UGP2, USP3, USP32, VMP1, WARS1, XPO1, XPR1, ZGRF1, ZWILCH
